Paper: PMC13562414
Gene lists read by software from the paper's tables and supplementary files (Rummagene). Names were converted to human gene symbols, whatever the organism studied; row order is not kept.

Column: v1.xml-Table_3-Gene
Genes (10): HLA-DMA HLA-DMB HLA-DOA HLA-DOB HLA-DPA1 HLA-DPB1 HLA-DQA1 HLA-DQB1 HLA-DRA HLA-DRB5

Column: mmc2.xlsx-Sheet1-Source; mmc2.xlsx-Sheet1-Color
Genes (94): AKT1 AKT2 AKT3 BANK1 BLK C1QA C1QB C1QC C3 C4A C4B C5 C6 C7 C8A C8B C8G C9 CD19 CD22 CD28 CD40 CD40LG CD80 CD86 CRTC2 CTSG ELANE FCGR1A FCGR2A FCGR2B FCGR3A FCGR3B FOXO1 G6PC1 G6PC2 GRIN2A GRIN2B GSK3B H2AC1 H2AC11 H2AC13 H2AC14 H2AC18 H2AC20 H2AC21 H2AC6 H2AC7 H2AX H2AZ1 H2AZ2 H3-4 H3-5 H3C12 H3C13 H3C15 H4C6 H4C7 HLA-DMA HLA-DMB HLA-DPA1 HLA-DPB1 HLA-DQA1 HLA-DQB1 HLA-DRA HLA-DRB5 IFI44 IFI44L IFIH1 IL6 INS INSR IRF5 IRF7 IRS1 IRS2 LYN MACROH2A1 MTOR MX1 MX2 NFKB1 OAS1 OAS2 PDCD1 PRDM1 PTPN22 RO60 STAT1 STAT4 TNF TNFAIP3 TREX1 TRIM21

Column: mmc3.xlsx-string_functional_annotations-node; mmc4.xlsx-string_node_degrees-node
Genes (24): H2AC1 H2AC11 H2AC13 H2AC14 H2AC18 H2AC20 H2AC21 H2AC6 H2AC7 H2AX H2AZ1 H2AZ2 H2BC1 H2BC3 H2BC4 H2BC5 H2BC8 H3-4 H3-5 H3C12 H3C13 H3C15 H4C6 H4C7

Column: mmc5.xlsx-string_interactions_short-node1
Genes (23): H2AC1 H2AC11 H2AC13 H2AC14 H2AC18 H2AC20 H2AC21 H2AC6 H2AC7 H2AX H2AZ1 H2AZ2 H2BC1 H2BC3 H2BC4 H2BC5 H2BC8 H3-4 H3-5 H3C12 H3C13 H3C15 H4C6

Column: mmc5.xlsx-string_interactions_short-node2
Genes (16): H2AC13 H2AC14 H2AC20 H2AC21 H2AC6 H2BC1 H2BC3 H2BC4 H2BC5 H2BC8 H3-4 H3C12 H3C13 H3C15 H4C6 H4C7
